Paper: PMC6367716 (part 16 of 23)
Gene lists read by software from the paper's tables and supplementary files (Rummagene). Names were converted to human gene symbols, whatever the organism studied; row order is not kept.

Column: NIHMS1516330-supplement-8.xlsx-SvT_-_granular-Unnamed_0
Caption: anatomic sites, utilizing differential gene expression analysis (Figure 5; Experimental Procedures; Tables S5 and **S6**)
Genes (972): AACS, AADACL2, ABHD17A, ABRACL, ACADVL, ACBD5, ACOX1, ACP5, ACSBG1, ACTB, ACTN1, ADGRL3, ADI1, ADIPOR1, AFDN, AHCYL1, AHNAK, AHNAK2, AIMP1, AK1, AKR1A1, AKR1C3, AKT1S1, ALDH1A1, ALDOA, ALDOC, AMDHD2, ANGPTL4, ANKRD22, ANKRD35, ANXA1, ANXA11, ANXA2, ANXA4, ANXA8, AP1B1, AP2M1, APOC1, APOE, AQP3, ARAP2, ARC, ARF6, ARFRP1, ARHGAP29, ARHGEF35, ARL4D, ARLN, ARPC3, ASAH1, ATOSB, ATP1A1, ATP1B3, ATP2A2, ATP5F1A, ATP5F1B, ATP5F1C, ATP5F1D, ATP5F1E, ATP5MC3, ATP5ME, ATP5MF, ATP5MG, ATP5MJ, ATP5MK, ATP5PB, ATP5PD, ATP5PF, ATP6V0A1, ATP6V0B, ATP6V1G1, ATRAID, ATXN1, AUTS2, AVPI1, BANF1, BARX2, BCAP31, BCL2L12, BCL7C, BICD2, BLMH, BLOC1S1, BLOC1S2, BLVRB, BMP4, BNIPL, BRD2, BRD8, BRMS1, BSPRY, BTG1, C19orf33, C1orf21, C5orf46, C6orf132, C6orf62, CACNB4, CALHM6, CALML3, CAMSAP2, CARD18, CARHSP1, CASP14, CAST, CBX4, CCDC186, CCND1, CCNG2, CCS, CCSAP, CCT2, CCT8, CD47, CD55, CD63, CD81, CD9, CDC123, CDCA4, CDKN2C, CDS1, CDV3, CEBPA, CELF1, CELF2, CERS4, CES2, CETN2, CFAP20, CFAP68, CGGBP1, CHCHD10, CHD4, CHD8, CHI3L2, CHIC2, CHL1, CHML, CHMP1B, CIAPIN1, CIART, CIDEA, CISD1, CITED2, CKAP4, CKMT1A, CKMT1B, CKS2, CLEC2A, CLIC3, CLINT1, CLPTM1, CLU, CMC2, CNBD2, CNDP2, CNFN, CNKSR3, CNN3, CNOT4, CNPY2, COBL, COMT, COMTD1, COPS3, COPZ1, CORO1C, COX4I1, COX5A, COX5B, COX6C, COX7A2, COX7B, COX7C, COX8A, COXFA4, COXFA4L3, CPEB2, CPNE3, CRBN, CREG1, CRIP2, CROT, CSDE1, CSKMT, CSNK1D, CSNK1E, CSNK2B, CSRNP1, CST6, CSTA, CSTB, CTDSPL, CTNNBIP1, CTSB, CTSC, CTSD, CUX1, CXXC1, CYB5R1, CYC1, CYP27A1, CYP4F12, CYSRT1, DALRD3, DAPK2, DAPL1, DBI, DBNL, DBP, DCTN6, DDA1, DDOST, DDX17, DDX24, DDX60, DEDD2, DEF8, DEFB1, DENND2C, DERA, DGAT2, DGKH, DHCR24, DLGAP4, DLX3, DNAJB2, DNAJB6, DOK4, DONSON, DSC1, DSC3, DSG1, DSG3, DSTN, DUSP14, DYNLL1, DYNLL2, DYNLT3, EAPP, ECH1, ECHDC1, ECHDC2, ECHS1, EFHD2, EFNA3, EGR1, EGR2, EGR3, EHD1, EHF, EIF3F, EIF3K, EIF4G2, EIF5A, EIF6, ELAVL1, ELL2, ELOVL1, EMB, EMP1, ENAH, ENDOD1, ENDOU, ENO1, EPB41, EPHB3, EPHX1, EPHX2, EPHX3, EPOP, EPPK1, ERBIN, ERF, ERGIC3, ERLIN1, ERN1, ERRFI1, ESD, ETFB, ETHE1, ETS2, ETV3, EVPL, EXOC6B, EXPH5, F3, FADD, FAM110A, FAM13A, FAM162A, FAM174C, FAM25A, FAM89A, FASN, FBRS, FBXO3, FBXO32, FDX1, FDXR, FGFR1OP2, FGFR3, FHL1, FHL3, FILIP1L, FKBP3, FKBPL, FLG, FLNA, FNBP1, FNIP2, FOSB, FOXC1, FOXN3, FRMD4B, FRMD6, FRMD8, FSAF1, FXYD3, FXYD5, FYN, GABARAPL2, GADD45GIP1, GALK1, GALNT1, GALNT6, GALT, GAN, GAPDH, GAS7, GATA3, GATM, GBP2, GCLM, GCSH, GFOD1, GFUS, GJA1, GJB2, GLO1, GLTP, GMDS, GNG12, GPNMB, GPX1, GPX4, GRN, GSE1, GSN, GSTK1, GSTP1, H1-0, H1-2, H2AC25, H2AJ, H2AX, H2BC21, HACD3, HADHB, HDAC5, HDGF, HEBP2, HECA, HES1, HEXIM1, HILPDA, HINT1, HIPK3, HLA-B, HLA-DQB1, HMGB3, HMGCR, HMGCS1, HMGCS2, HMGN2, HMGXB3, HNRNPA2B1, HNRNPC, HOOK3, HOPX, HOXA9, HOXC9, HRAS, HSBP1L1, HSD17B1, HSD17B2, HSP90AB1, HSP90B1, HSPA1A, HSPA1B, HSPA2, HSPA6, HSPA9, HSPB8, HUWE1, HYCC1, HYCC2, ID2, ID3, ID4, IDI1, IDS, IFFO2, IFI27L2, IFNGR1, IGFL2, IK, IL13RA1, IL17RE, IL18, IL20RA, ILF2, ILKAP, IMMT, IMP3, IMPA2, INO80C, INTS6, IP6K2, IRF2BP2, IRF2BPL, IRS2, ISOC2, ITM2B, ITPRID2, JAK1, JMJD6, JUND, JUP, KAT6A, KDSR, KIAA0930, KIF1C, KIF21A, KIF9, KLF4, KLF5, KLK10, KLK11, KLK5, KMT5A, KPLCE, KRT1, KRT10, KRT14, KRT15, KRT17, KRT2, KRT23, KRT5, KRT6A, KRT6B, KRT77, KRT79, KRT80, KTN1, LAMC2, LAMTOR4, LAPTM4A, LASP1, LCN2, LCP1, LDHA, LEPROT, LGALS1, LGALS3, LGALS7, LGALSL, LIMA1, LMAN1, LNPEP, LONRF1, LPCAT2, LPCAT3, LRIF1, LRRC42, LRRC8A, LRRFIP1, LRRFIP2, LSM1, LSP1, LY6D, LY6G6C, LYNX1, LYPD6B, LYPLA1, MAFB, MAFF, MAFG, MAGEF1, MAL2, MALL, MAP1LC3A, MAP1LC3B, MAP2K3, MAPKAPK2, MARCKS, MAT2A, MAX, MBOAT2, MCFD2, MCRIP1, MCTS1, MDH1, MDH2, MED10, MED26, MESD, METRNL, METTL5, MFSD2A, MGMT, MGST1, MGST2, MID1IP1, MIDN, MIF, MIMS2, MINDY2, MKKS, MLEC, MMP24OS, MORF4L2, MOSPD1, MOSPD3, MPC2, MPHOSPH6, MPP7, MRFAP1, MRPL1, MRPL12, MRPL15, MRPL28, MRPL34, MRPL4, MRPS25, MT-ATP6, MT1X, MTCH1, MTDH, MTERF2, MTHFD2L, MTLN, MTRES1, MUCL1, MYC, MYH14, MYL12A, MYL12B, MYLK, MZT2A, N4BP2, NAA20, NAGK, NAXE, NBPF14, NCCRP1, NCKAP1, NDEL1, NDRG2, NDUFA1, NDUFA2, NDUFAF3, NDUFAF8, NDUFB10, NDUFB11, NDUFB2, NDUFB4, NDUFB6, NDUFB7, NDUFB9, NDUFS2, NDUFS3, NDUFS4, NDUFS5, NDUFS6, NDUFS7, NECTIN4, NELFE, NEU1, NFE2L2, NFIA, NFKB1, NFKBIA, NFKBIB, NFKBIZ, NHSL1, NIBAN1, NIBAN2, NMB, NOP2, NPM1, NQO2, NR1D1, NR1D2, NR4A1, NRARP, NRDC, NSD3, NT5C, NTAN1, NTRK2, NUAK1, NUCB2, NUCKS1, NUDT14, NUTF2, NXF1, OCIAD1, ODC1, OLFM2, OPTN, ORAI1, ORMDL3, OSBPL8, OSER1, OTUD1, OVOL1, P4HA2, PABPC1, PABPN1, PACSIN3, PAK2, PARD3, PARD6G, PARL, PCF11, PCGF5, PCYT1A, PDCD4, PDE4DIP, PDIA3, PDK4, PDLIM2, PDXK, PEA15, PEF1, PEPD, PER1, PGAM1, PGK1, PGLS, PGRMC2, PHF20L1, PHGDH, PHLDA3, PHPT1, PHYHIP, PIGF, PIM1, PIM3, PIP5K1A, PKM, PKP1, PKP3, PLAAT3, PLAGL1, PLEC, PLEKHA5, PLEKHH3, PLGRKT, PLIN2, PLK2, PLK3, PLLP, PMVK, PNLIPRP3, POF1B, POLR2A, POP4, POSTN, POU2F2, POU3F1, PPA2, PPARGC1B, PPDPF, PPFIA3, PPL, PPM1G, PPP1R10, PPP1R14C, PPP2CB, PPP4R3B, PRCP, PRSS3, PSAT1, PSMA4, PSMA7, PSMB1, PSMB3, PSMC5, PSMD13, PSMD6, PSME2, PTGES3, PTN, PTP4A1, PTPN11, PTPN13, PTPRA, PTRH1, PUF60, PYGB, RAB3D, RAB4A, RAB5B, RAB5IF, RAB7B, RABEP1, RABGAP1L, RALB, RALBP1, RALGDS, RAN, RAPGEFL1, RARG, RASD1, RASSF10, RBBP6, RBM6, RBP1, RCC2, REEP5, REL, RETREG2, REXO2, RGMB, RGS2, RHOB, RHOD, RHOV, RING1, RMND5A, RND3, RNF39, RORA, RPL28, RPLP1, RPN1, RPN2, RPP25L, RPS26, RRP1, RSRP1, RTCB, RTN4, RXRA, S100A11, S100A2, S100A4, S100A6, S100A7, S100A8, S100A9, SACK1A, SACK1D, SARAF, SASH1, SBSN, SCARB1, SCEL, SCO2, SDE2, SDF2, SDHD, SEC11A, SELENOF, SELENOP, SERPINA12, SERPINB2, SERPINB7, SERPINB8, SERTAD1, SERTAD4, SESN3, SF3A3, SF3B3, SFT2D2, SGMS2, SH3BGRL, SH3BGRL3, SH3GL1, SH3GLB2, SH3KBP1, SH3RF2, SH3YL1, SIAH2, SKIL, SLC10A3, SLC1A6, SLC25A11, SLC25A25, SLC25A3, SLC25A37, SLC25A5, SLC2A4RG, SLC38A2, SLC40A1, SLC6A9, SLC75A1, SLCO3A1, SLURP1, SMAD1, SMAP2, SMCO4, SNRPB2, SNTB2, SNX1, SNX21, SOAT1, SORD, SOX15, SOX7, SOX9, SPECC1, SPRR1B, SPRY1, SPTAN1, SQLE, SQOR, SQSTM1, SRD5A1, SREK1, SREK1IP1, SRGAP2C, SRM, SRRM1, SRSF2, SSB, SSBP1, ST13, STAP2, STARD7, STK24, STMP1, STUB1, STX8, SUB1, SULT2B1, SUPT6H, SVIL, SYNE1, SYNGR1, SYNJ2BP, TANC1, TAP1, TARDBP, TCP1, TENT5A, TENT5B, TFCP2L1, TFRC, THAP1, THBD, THBS2, THRA, TIMM10, TIMM13, TIMP2, TINCR, TIPARP, TM4SF1, TM7SF2, TMBIM6, TMEM123, TMEM179B, TMEM259, TMEM45A, TMEM54, TMEM59, TMEM79, TMEM87A, TMSB10, TMSB4X, TMX2, TMX4, TNFRSF14, TNFSF10, TNNT1, TOLLIP, TOMM7, TP53BP2, TPGS2, TPI1, TPM1, TPM4, TPPP3, TPR, TPRG1, TRA2A, TRAP1, TRAPPC2L, TRIM16, TRIM28, TRIM29, TRIM47, TRIM7, TRPM4, TSC22D1, TSC22D3, TSPAN13, TSPAN5, TUBA1A, TUBA1B, TUBB2A, TUFT1, TXN, TXN2, TXNDC17, TYMP, U2AF1, UACA, UAP1, UBAP2, UBB, UBC, UBE2E3, UBN2, UBR4, UBTD1, UBXN4, UBXN7, UFC1, UQCR10, UQCR11, UQCRB, UQCRC2, UQCRQ, USP5, VAMP2, VAT1, VDAC1, VDAC2, VSIR, VSNL1, WAC, WBP4, WDFY2, WDR20, WDR47, WFDC5, WIPF2, WNK1, WNT16, WNT2B, WSB1, WWP1, XBP1, XG, XRCC5, YBX1, YBX3, YIF1B, YME1L1, YPEL5, YWHAB, YWHAQ, ZBED1, ZBTB7A, ZBTB7B, ZC3H15, ZDHHC1, ZDHHC3, ZFAND5, ZFP36L1, ZMAT2, ZNF24, ZNF280D, ZNF706, ZNF750, ZNF800

Column: NIHMS1516330-supplement-8.xlsx-SvT_-_mel1-Unnamed_0
Caption: anatomic sites, utilizing differential gene expression analysis (Figure 5; Experimental Procedures; Tables S5 and **S6**)
Genes (2082): A1BG, AASDH, ABCA1, ABCA5, ABCF1, ABHD2, ABHD5, ABR, ACAD9, ACADVL, ACAP2, ACAP3, ACIN1, ACOT7, ACP5, ACSBG1, ACSL1, ACSL3, ACSL4, ACTB, ACTG1, ACTN1, ACTR3, ADAMTS1, ADGRF4, ADGRG1, ADI1, ADIPOR2, ADIRF, ADK, ADM, ADSS2, AEBP1, AFDN, AFF4, AGR3, AHCYL1, AHDC1, AHNAK, AHNAK2, AHSA1, AIF1L, AIG1, AIMP1, AIP, AK1, AK6, AKAP1, AKAP12, AKAP13, AKAP17A, AKAP8L, AKAP9, AKIRIN1, AKIRIN2, AKR1A1, AKR7A2, ALDH16A1, ALDH1A1, ALDH2, ALDH3B2, ALDH7A1, ALG14, ALKBH5, ANAPC11, ANAPC16, ANAPC5, ANAPC7, ANKLE2, ANKRD10, ANKRD22, ANKRD26, ANKRD28, ANKRD35, ANKRD36, ANKRD36C, ANKRD37, ANKRD39, ANKRD9, ANO1, ANP32B, ANP32E, ANTXR1, ANXA11, ANXA2, ANXA3, ANXA4, ANXA5, ANXA6, ANXA8, AOPEP, AP1S2, AP2S1, AP3D1, AP3M2, APCDD1, API5, APMAP, APOC1, APOD, APP, APPL1, APRT, ARF1, ARF5, ARF6, ARHGAP18, ARHGAP32, ARHGDIB, ARHGEF12, ARID5B, ARL2, ARL3, ARL4A, ARL4C, ARL6IP5, ARMCX6, ARPC1A, ARPC1B, ARPC4, ARPC5, ARRDC3, ASAH1, ASF1A, ASF1B, ASH2L, ASPA, ASPH, ATF3, ATF4, ATG101, ATOSA, ATOX1, ATP1A1, ATP1B1, ATP1B3, ATP2A2, ATP2C1, ATP5F1A, ATP5F1B, ATP5F1D, ATP5F1E, ATP5IF1, ATP5MC1, ATP5MC3, ATP5ME, ATP5MF, ATP5MG, ATP5MJ, ATP5MK, ATP5PD, ATP5PF, ATP6AP1, ATP6AP2, ATP6V0B, ATP6V0E2, ATP6V1B2, ATP6V1C1, ATP6V1D, ATRAID, AURKB, AUTS2, AZIN1, B2M, BACE2, BAG3, BAG6, BAIAP2, BANF1, BARX2, BASP1, BAZ1A, BAZ2A, BCAM, BCAN, BCAP29, BCKDK, BCL2L11, BCL2L12, BCL2L13, BCL6, BDP1, BEX2, BGN, BHLHE41, BIRC2, BIRC3, BIRC5, BLMH, BLVRB, BNIP3L, BOC, BOLA3, BRD2, BRD8, BRI3, BSDC1, BSG, BST2, BTG1, BTG2, BTG3, BYSL, BZW2, C11orf24, C11orf96, C14orf119, C15orf61, C1D, C1GALT1, C1QBP, C1QTNF12, C1orf198, C1orf21, C1orf35, C21orf91, C5orf15, C8orf82, C9orf78, C9orf85, CACYBP, CADM1, CALCOCO1, CALD1, CALM1, CALM2, CALML3, CALML5, CALU, CANX, CAPG, CAPN1, CAPN2, CAPN3, CAPNS1, CAPNS2, CARD18, CAV1, CAV2, CAVIN1, CAVIN3, CBX4, CBX6, CCDC124, CCDC137, CCDC167, CCDC174, CCDC3, CCDC43, CCDC50, CCDC6, CCDC80, CCDC88A, CCL18, CCN1, CCNDBP1, CCNG2, CCNI, CCT2, CCT3, CCT4, CCT5, CCT8, CCZ1, CD109, CD14, CD164, CD24, CD2AP, CD320, CD36, CD40, CD44, CD55, CD58, CD59, CD81, CD82, CD83, CD9, CD99, CDA, CDC20, CDC25B, CDC27, CDC37, CDC40, CDC42BPB, CDC42EP1, CDC42EP3, CDIPT, CDK13, CDK19, CDK2AP2, CDKN1A, CDKN1B, CDKN2D, CDV3, CEBPB, CEBPD, CEBPG, CEBPZ, CELF1, CEP290, CEP72, CERS4, CERT1, CFAP251, CFDP1, CHCHD1, CHCHD10, CHCHD2, CHCHD5, CHCHD6, CHD3, CHD7, CHD9, CHI3L2, CHID1, CHML, CHMP1B, CHMP3, CHMP4B, CHORDC1, CHPF, CHPT1, CHST12, CHTF8, CHTOP, CIAO2B, CIAPIN1, CILK1, CIMAP1B, CIRBP, CISD1, CISD2, CKAP4, CKB, CKMT1A, CLCN7, CLDN1, CLDND1, CLEC11A, CLEC12B, CLEC2B, CLIC4, CLN8, CLSTN1, CLTC, CLU, CMPK1, CNBP, CNDP2, CNIH4, CNN3, COBL, COIL, COL17A1, COL18A1, COL27A1, COL6A2, COMMD3, COMMD4, COMMD6, COMMD8, COMT, COPA, COPRS, COPS6, COPS9, COPZ2, COQ4, COQ9, CORO1B, CORO1C, COTL1, COX14, COX17, COX20, COX4I1, COX5A, COX5B, COX6A1, COX6B1, COX6C, COX7A2, COX7B, COX7C, COX8A, COXFA4, CPEB4, CPNE3, CPQ, CRABP1, CRABP2, CREB5, CREBL2, CREBRF, CREG1, CRELD2, CRIM1, CRIP2, CROT, CRTAP, CRY1, CRYAB, CRYBG3, CRYL1, CRYM, CRYZ, CSDE1, CSKMT, CSNK1E, CSPP1, CSRNP1, CSRP1, CSRP2, CST1, CST3, CST6, CSTA, CSTB, CTDNEP1, CTDSP1, CTDSPL, CTNNA1, CTSA, CTSB, CTSC, CTSD, CTSF, CTSH, CTSK, CTSZ, CTTN, CUTA, CWC15, CWC25, CXADR, CXCL14, CYB561, CYB561A3, CYB5R3, CYBRD1, CYCS, CYGB, CYP1B1, CYP27A1, DAB2, DAD1, DAG1, DAPL1, DAXX, DAZAP1, DAZAP2, DBI, DBP, DCN, DCP1A, DCT, DCTPP1, DDB1, DDIT4, DDOST, DDR1, DDT, DDX18, DDX21, DDX27, DDX39B, DDX3Y, DDX46, DDX5, DDX52, DDX54, DEFB1, DENR, DFFA, DGUOK, DHRS4, DHRS4L2, DHX32, DHX36, DIAPH1, DKK3, DLL1, DLX2, DLX5, DMAC2, DMD, DMKN, DNAI3, DNAJA1, DNAJB1, DNAJB4, DNAJB6, DNAJC13, DNAJC15, DNAJC19, DNAJC3, DNAJC8, DNASE2, DNMT1, DNPH1, DONSON, DPH3, DPM3, DPP6, DPP7, DPY30, DPYSL2, DRAM2, DSG1, DSP, DST, DSTN, DSTYK, DUSP10, DUSP4, DUSP5, DUSP7, DYNC1I2, DYNC1LI2, DYNLL1, DYNLL2, EBNA1BP2, ECH1, ECHDC1, ECM1, EDF1, EDNRB, EEF1A1, EEF1B2, EEF1D, EEF2, EFEMP1, EFNA3, EFNB1, EFNB2, EGR2, EGR3, EHD4, EHF, EIF1AY, EIF2AK2, EIF2B4, EIF2S2, EIF2S3, EIF3B, EIF3H, EIF3I, EIF3J, EIF3K, EIF3L, EIF3M, EIF4A3, EIF4B, EIF4G2, EIF4H, EIF6, ELF1, ELOB, ELOVL1, ELOVL5, ELP6, EMC10, EMC7, EMC9, EMP1, EMP2, EMP3, EMX2, ENAH, ENO1, ENOPH1, ENPP2, EPB41L2, EPHA2, EPHB6, EPHX1, EPHX2, EPOP, EPS15, EPS8, ERF, ERH, ERN1, ERRFI1, ESD, ESR1, ETFB, ETHE1, ETS2, ETV5, EWSR1, EXOSC3, EXPH5, EZR, F11R, FABP5, FABP7, FAM107B, FAM110A, FAM13B, FAM162A, FAM174A, FAM89B, FARP2, FARSA, FAU, FBXL3, FBXO17, FBXO2, FBXW5, FCER1A, FCGRT, FCRLA, FDFT1, FDX1, FER, FGFBP1, FGFBP2, FKBP1A, FKBP2, FKBP3, FKBP4, FKBP5, FKBP8, FKBP9, FLOT1, FLRT3, FN1, FN3KRP, FNBP4, FNIP1, FOS, FOSB, FOSL1, FOSL2, FOXC1, FOXO3, FOXP1, FRAT2, FRMD4B, FRMD6, FRZB, FSCN1, FTH1, FTL, FUCA2, FUOM, FUS, FXYD3, FXYD5, FXYD6, FYN, GABARAPL2, GABPB1, GADD45A, GADD45B, GADD45G, GADD45GIP1, GAS1, GAS2L3, GAS6, GAS7, GATB, GBP1, GCC2, GCFC2, GCLM, GDI2, GEM, GFOD1, GFUS, GGA2, GGCT, GID8, GIPC1, GJB1, GJB2, GLG1, GLIPR2, GLRX2, GLRX3, GLTP, GLUD1, GLUL, GMFG, GMNN, GMPR, GNAI1, GNAI3, GNAS, GNB1, GNB4, GNG11, GNG12, GNG2, GNPDA1, GNPTAB, GON4L, GPAA1, GPAT4, GPC1, GPM6B, GPN1, GPN3, GPNMB, GPR143, GPR155, GPR158, GPR87, GPRC5A, GPRC5C, GPSM2, GPX1, GRN, GSDMD, GSK3B, GSN, GSTM3, GSTO1, GSTP1, GTF2B, GTF2F2, GTF2H5, GTF3A, GTF3C1, GTF3C6, GTPBP6, GULP1, GUSB, GYPC, H1-0, H1-10, H1-4, H2AC25, H2AC6, H2AJ, H2AX, H2AZ1, H2BC11, H3-3A, H3-3B, H4C3, HACD1, HACD3, HARS1, HAX1, HCFC1R1, HDDC2, HDGF, HDHD3, HDLBP, HELZ, HERC1, HERC2, HES1, HES4, HES6, HEXA, HEXB, HEY1, HIBCH, HIGD2A, HINT1, HK1, HLA-A, HLA-B, HLA-C, HLA-DPB1, HLA-DQB1, HLA-E, HMG20B, HMGA1, HMGB1, HMGCR, HMGCS1, HMGN1, HMGN2, HMGN3, HMGXB3, HMGXB4, HNRNPA0, HNRNPA1, HNRNPA3, HNRNPAB, HNRNPD, HNRNPDL, HNRNPK, HNRNPUL1, HOXA5, HOXA7, HOXA9, HOXC10, HOXC13, HOXC9, HPS4, HR, HSD17B12, HSD17B2, HSP90AA1, HSP90AB1, HSP90B1, HSPA1A, HSPA1B, HSPA2, HSPA8, HSPD1, HSPE1, HTATIP2, HTRA1, IARS2, ICAM3, ICE1, ID1, ID2, ID3, ID4, IDS, IER2, IER3, IER5, IER5L, IFI16, IFI27, IFI27L1, IFI27L2, IFI44L, IFI6, IFIH1, IFIT1, IFITM1, IFITM3, IFNGR2, IFRD1, IFT43, IFT81, IGBP1, IGFBP3, IGFBP4, IGFBP7, IGSF3, IL11RA, IL13RA1, IL33, IL34, ILF2, IMMT, INO80C, INTS10, IRF1, IRF2BP2, IRF2BPL, IRF4, IRF7, IRS2, IRX2, ISCU, ISG15, ITFG1, ITGA3, ITGA6, ITGAV, ITGB1, ITGB1BP1, ITGB4, ITM2C, ITPR2, ITPRIP, IVL, JADE1, JMJD1C, JPT1, KCNE4, KCNJ2, KCNK1, KCTD9, KDELR1, KDELR2, KDM6B, KDSR, KGD4, KHDC4, KHDRBS1, KIAA0930, KIF13A, KIF21A, KIN, KIZ, KLC1, KLF11, KLF13, KLF4, KLF5, KLF6, KLF9, KLHL21, KLK11, KLK7, KMT2A, KNOP1, KPLCE, KREMEN2, KRIT1, KRR1, KRT1, KRT10, KRT14, KRT15, KRT16, KRT17, KRT2, KRT31, KRT6A, KRT6B, KRT79, KRTCAP2, KRTDAP, KTN1, LAGE3, LAMP1, LAMTOR1, LAMTOR2, LAMTOR3, LAMTOR4, LAMTOR5, LAPTM4A, LAPTM4B, LARS1, LASP1, LCP1, LDHA, LDLR, LEO1, LEPROT, LGALS1, LGALS3BP, LGALS7, LGALS7B, LGI3, LGMN, LIAS, LIMA1, LIMK2, LIPA, LITAF, LMAN2, LMNA, LMO4, LONRF1, LPP, LRATD2, LRIF1, LRP10, LRPPRC, LRRC1, LRRC8A, LRRFIP2, LSAMP, LSM2, LSM3, LSM4, LSM7, LSP1, LSS, LTBP4, LY6D, LY6K, LYNX1, LYPLAL1, LYRM4, LYSMD2, LYST, LZIC, MACF1, MACROD1, MAFB, MAFF, MAFG, MAGOH, MAGOHB, MAGT1, MAL, MAN1A2, MAOA, MAP1B, MAP2K2, MAP2K3, MAP3K13, MAP3K8, MAP4, MAP7D1, MAPK1, MAPK1IP1L, MAPKAPK2, MARCHF6, MARCKS, MARCKSL1, MARK3, MATN2, MBNL1, MBP, MBTPS1, MC1R, MCC, MCL1, MCMBP, MCOLN3, MCTS1, MDK, MECP2, MED11, MED13L, MED19, MEGF9, MEIS2, METAP2, METTL26, METTL9, MFAP1, MFGE8, MFSD12, MFSD2A, MGAT1, MGP, MGST1, MIA3, MICOS10, MICOS13, MICU1, MIDEAS, MIF, MINDY2, MITD1, MITF, MKKS, MKNK2, MLANA, MLEC, MLPH, MMP14, MMP17, MMP24OS, MMP28, MOB3B, MOK, MORF4L1, MORF4L2, MPC2, MPDU1, MRFAP1, MRPL11, MRPL12, MRPL14, MRPL15, MRPL17, MRPL21, MRPL22, MRPL27, MRPL28, MRPL33, MRPL34, MRPL35, MRPL36, MRPL4, MRPL41, MRPL42, MRPL43, MRPL44, MRPL45, MRPL47, MRPL49, MRPL51, MRPL52, MRPL54, MRPL57, MRPS15, MRPS18A, MRPS21, MRPS25, MRPS26, MRPS33, MRPS35, MRPS5, MRTO4, MSC, MSI2, MSL1, MSMO1, MSN, MSRB2, MT-ATP6, MT-CO1, MT-CO2, MT-CO3, MT-CYB, MT-ND2, MT-ND3, MT-ND4, MT-ND4L, MT-ND5, MT1F, MT1G, MT4, MTF2, MTHFD1L, MTLN, MTPN, MTR, MTRF1L, MTSS1, MTURN, MX2, MXD1, MXD4, MYADM, MYC, MYL12A, MYL12B, MYL6, MYNN, MYO1B, MYO5A, MYO9B, MZT2A, NAA10, NAA38, NAB2, NACA2, NAP1L4, NAPA, NAPRT, NAV1, NBEAL1, NBR1, NCOR2, NDE1, NDEL1, NDN, NDRG1, NDRG2, NDUFA1, NDUFA12, NDUFA13, NDUFA2, NDUFA3, NDUFA6, NDUFAB1, NDUFAF3, NDUFAF4, NDUFAF8, NDUFB10, NDUFB11, NDUFB2, NDUFB3, NDUFB4, NDUFB6, NDUFB7, NDUFB9, NDUFC1, NDUFS2, NDUFS4, NDUFS5, NDUFS6, NDUFV3, NEDD4L, NEDD8, NEDD9, NELFCD, NELFE, NENF, NET1, NFAT5, NFIA, NFIB, NFIX, NFKB1, NFKBIA, NFKBIZ, NHP2, NICOL1, NIFK, NIN, NIPA2, NKTR, NME1, NME4, NMI, NMT2, NOAZFP, NOB1, NONO, NOP10, NOP16, NOP53, NOP56, NOTCH1, NPDC1, NPM1, NR4A1, NR4A2, NR4A3, NRP2, NSD3, NSG1, NSMCE2, NSMF, NT5C, NTAN1, NUAK1, NUCB1, NUCLEOLIN, NUDC, NUDT2, NUDT3, NUDT4, NUDT8, NUDT9, NUFIP2, NUPR1, OAS1, OAT, OAZ1, OCA2, ODC1, OGA, OLFM1, OLFM2, ORMDL2, OS9, OSBPL9, OST4, OSTF1, OSTM1, OTUD1, OXA1L, OXCT1, OXR1, P2RX7, P4HA2, P4HB, PA2G4, PABPC1, PABPC4, PABPN1, PACSIN2, PAMR1, PAPSS1, PARD6G, PARK7, PARP1, PARVA, PAXBP1, PCBP1, PCBP2, PCDH7, PCM1, PCMT1, PCMTD1, PCNA, PCNP, PCSK1N, PCSK2, PCSK7, PCYOX1, PDCD5, PDE4DIP, PDHB, PDIA3, PDIA4, PDIA6, PDK1, PDK4, PDLIM4, PDS5B, PDXK, PDZD8, PDZK1IP1, PEA15, PEBP1, PEDS1, PEG10, PELI1, PEPD, PER1, PER2, PERP, PET100, PFDN6, PFKM, PFKP, PFN2, PGM1, PGRMC2, PHACTR1, PHACTR2, PHB1, PHB2, PHF11, PHF19, PHF20L1, PHF5A, PHGDH, PHLDA1, PHPT1, PHYHD1, PHYHIP, PIGC, PIGT, PIGX, PIK3R1, PIM3, PIR, PJA2, PKIB, PKM, PKP1, PKP4, PLAUR, PLD3, PLEC, PLEKHA5, PLEKHF1, PLEKHH3, PLEKHJ1, PLK2, PLOD3, PLP1, PLPP1, PLSCR1, PLTP, PLXNC1, PMAIP1, PMEL, PMM1, PMP22, PNKD, PNKP, PNMA1, PNPLA2, PNRC1, POLR1D, POLR1G, POLR1H, POLR2B, POLR2E, POLR2I, POLR2K, POLR2L, POMP, PON2, POSTN, PPA1, PPDPF, PPIA, PPIC, PPID, PPIG, PPL, PPM1B, PPM1G, PPP1R10, PPP1R14B, PPP1R14C, PPP1R15A, PPP2R2A, PPP2R5A, PPP4R2, PPTC7, PRCP, PRDX1, PRDX2, PRDX3, PRDX5, PRELID1, PRELP, PRKD3, PRNP, PRP4K, PRPF18, PRPF38A, PRPF38B, PRPF40A, PRPF6, PRPF8, PRPS2, PRR7, PRRC2A, PRRG2, PRSS23, PRXL2A, PSAP, PSAT1, PSENEN, PSMA1, PSMA3, PSMA4, PSMA5, PSMA7, PSMB2, PSMB3, PSMB4, PSMB5, PSMB6, PSMB7, PSMB8, PSMC4, PSMC5, PSMC6, PSMD8, PSMD9, PSME1, PSME2, PSMF1, PSMG1, PSMG3, PSRC1, PTAR1, PTDSS1, PTEN, PTGDS, PTGER4, PTMA, PTMS, PTN, PTOV1, PTP4A2, PTPN1, PTPN11, PTPN12, PTPN13, PTPN14, PTPRF, PTPRZ1, PTRH1, PTRHD1, PWP1, PXMP2, PYCARD, PYDC1, PYGB, PYURF, QDPR, QKI, QPCT, QPRT, RAB11B, RAB11FIP1, RAB1B, RAB21, RAB22A, RAB25, RAB27A, RAB2A, RAB30, RAB31, RAB34, RAB6A, RAB7A, RABAC1, RABL6, RACGAP1, RAD23A, RAD50, RAMP1, RAN, RAP2B, RASD1, RASGEF1B, RASIP1, RB1CC1, RBCK1, RBFOX2, RBM15B, RBM17, RBM3, RBM39, RBM4, RBMX, RBX1, RCAN3, RCCD1, RCN2, RDH11, RDX, RECQL, REL, RETREG1, RETREG2, REX1BD, REXO4, RFC1, RGCC, RGS10, RGS14, RGS16, RGS3, RHBDD2, RHEB, RHOB, RHOBTB3, RHOV, RIC3, RIPK4, RIT1, RNASEK, RND3, RNF114, RNF13, RNF130, RNF145, RNF181, RNF187, RNF213, RNF24, RNF7, RNMT, ROMO1, RPA3, RPL10A, RPL11, RPL12, RPL13, RPL13A, RPL15, RPL17, RPL18, RPL18A, RPL19, RPL21, RPL22, RPL22L1, RPL23, RPL23A, RPL24, RPL26, RPL27, RPL27A, RPL28, RPL29, RPL3, RPL30, RPL31, RPL32, RPL34, RPL35, RPL35A, RPL36, RPL36A, RPL36AL, RPL37, RPL37A, RPL38, RPL39, RPL4, RPL41, RPL6, RPL7, RPL7A, RPL9, RPLP0, RPLP1, RPLP2, RPN1, RPS10, RPS11, RPS12, RPS14, RPS15, RPS15A, RPS16, RPS17, RPS18, RPS19, RPS19BP1, RPS20, RPS21, RPS23, RPS24, RPS25, RPS26, RPS27, RPS27A, RPS27L, RPS28, RPS29, RPS3, RPS3A, RPS4X, RPS4Y1, RPS5, RPS7, RPS8, RPS9, RPSA, RRAGA, RRAS, RRP7A, RRS1, RSRC2, RTF1, RTN3, RTN4, S100A1, S100A10, S100A11, S100A13, S100A14, S100A16, S100A2, S100A4, S100A7, S100A8, S100A9, S100B, SAA1, SAC3D1, SAMD4B, SAMD8, SAMD9L, SAP18, SAR1A, SARAF, SASH1, SAT1, SAT2, SBDS, SBSN, SCAF4, SCARB1, SCARB2, SCO2, SCP2, SCRG1, SCUBE2, SDAD1, SDC1, SDCBP, SDF4, SDHAF1, SEC11C, SEC61B, SEC61G, SEC62, SEC63, SECISBP2L, SELENBP1, SELENOF, SELENOH, SELENOK, SELENOM, SELENOP, SEMA3C, SEMA4B, SEPTIN9, SERF2, SERPINA12, SERPINB2, SERPINB4, SERPINB6, SERPINB7, SERPINE2, SERPINF1, SERTAD1, SERTAD4, SETD2, SF1, SF3A2, SF3B5, SFN, SGCD, SGCE, SGK1, SH3BGRL, SH3BGRL3, SH3D19, SH3GL1, SH3GLB2, SH3KBP1, SH3PXD2A, SIAH2, SIL1, SIRT2, SKAP2, SKIC3, SKIL, SLC16A10, SLC1A3, SLC1A4, SLC24A5, SLC25A11, SLC25A25, SLC25A26, SLC25A3, SLC25A37, SLC25A4, SLC25A5, SLC25A6, SLC29A1, SLC2A1, SLC35B2, SLC43A3, SLC44A1, SLC45A2, SLC6A17, SLC6A6, SLC6A8, SLC71A1, SLC71A2, SLC7A5, SLC7A8, SLCO3A1, SLIRP, SLK, SLPI, SMAP1, SMARCA1, SMARCA2, SMARCD1, SMC2, SMC3, SMCO4, SMDT1, SMG1, SMIM20, SMIM26, SMIM3, SMIM5, SMPD1, SNAI1, SNAI2, SNAPC2, SNCA, SND1, SNRNP48, SNRPB, SNRPB2, SNRPC, SNRPD1, SNRPD2, SNRPD3, SNRPE, SNRPF, SNRPG, SNRPN, SNW1, SNX3, SNX6, SNX9, SOAT1, SOCS2, SOCS3, SOCS6, SON, SORBS3, SOSTDC1, SOX6, SPARC, SPATS2L, SPCS1, SPCS2, SPECC1, SPEN, SPG21, SPINK5, SPON2, SPPL3, SPRR1B, SPRYD7, SPSB1, SPTBN1, SPTLC2, SPTSSA, SQLE, SRA1, SRD5A3, SREK1IP1, SRGAP2C, SRGAP3, SRGN, SRM, SRP72, SRPK1, SRPX, SRSF10, SRSF2, SRSF3, SRSF5, SRSF7, SRSF9, SSBP2, SSBP3, SSH2, SSPN, SSR2, SSR4, ST6GALNAC2, STAG1, STAG2, STAM, STAP2, STAU1, STIM2, STIP1, STMN1, STOM, STOML2, STRAP, STX17, STX3, STX7, STXBP6, SUCLG1, SUDS3, SUGT1, SUMF2, SUMO3, SUN1, SUN2, SUPT20H, SUPT4H1, SURF1, SVIP, SYNE1, SYNGR1, SYT8, TACC1, TAF12, TAF15, TAF1B, TAF9, TAGLN2, TANC1, TAP1, TAPBP, TARS1, TASOR2, TAX1BP1, TAX1BP3, TBC1D10A, TBC1D16, TBCA, TBCC, TBX3, TCEAL3, TCEAL4, TCEAL9, TCF25, TCF4, TCP1, TDG, TDRD3, TENT5B, TEX264, TFAM, TFAP2B, TFAP2C, TFDP1, TGFB1, TGFBI, TGFBR3, TGIF1, THAP1, THBS2, THUMPD1, TIAM1, TIMCC, TIMM10, TIMM13, TIMM50, TIMM8B, TIMP1, TIMP2, TIMP3, TIPARP, TJP2, TKT, TLE1, TLE3, TLE5, TLN1, TM2D1, TM2D3, TM4SF1, TM7SF3, TM9SF2, TMA7, TMBIM4, TMED10, TMED2, TMED3, TMED9, TMEM123, TMEM126A, TMEM138, TMEM141, TMEM147, TMEM154, TMEM167B, TMEM176B, TMEM18, TMEM204, TMEM208, TMEM223, TMEM256, TMEM258, TMEM41B, TMEM43, TMEM45A, TMEM50A, TMEM54, TMEM59, TMEM60, TMEM79, TMEM98, TMSB10, TMSB4X, TMX1, TNFAIP1, TNFRSF19, TNFRSF21, TNFSF10, TNS4, TOB1, TOB2, TOMM22, TOMM5, TOMM7, TOP1, TP53BP2, TP63, TPD52, TPGS1, TPGS2, TPM3, TPM4, TPP1, TPPP3, TPT1, TRA2B, TRAF3IP2, TRAPPC2L, TRAPPC6A, TRIB1, TRIB2, TRIM2, TRIM29, TRIM33, TRIM47, TRIM63, TRMT10C, TRPM1, TRPM4, TSC22D2, TSC22D3, TSC22D4, TSPAN13, TSPAN3, TSPAN4, TSPAN5, TSPO, TSPYL2, TSTD1, TTC1, TTC3, TUBA1A, TUBA1C, TUBA4A, TUBB2A, TUBB4B, TUBB6, TUSC1, TUSC2, TUSC3, TXN, TXNDC17, TXNIP, TXNL1, TYMP, TYRP1, TYW3, U2AF1, U2SURP, UBA2, UBA52, UBAP1, UBB, UBC, UBE2D1, UBE2E1, UBE2E3, UBE2L3, UBE2L6, UBE2R2, UBE3A, UBL5, UBTD1, UBXN1, UGCG, UPF2, UQCC2, UQCC3, UQCR10, UQCR11, UQCRB, UQCRH, UQCRQ, URI1, USE1, USP1, UTP18, UTP3, VAMP2, VAMP5, VAMP8, VAT1, VBP1, VDAC3, VEZF1, VGLL4, VIM, VKORC1, VMP1, VPS13A, VPS26B, VPS28, VPS37B, VPS4A, VPS4B, WBP2, WDR13, WDR20, WDR47, WEE1, WHAMM, WIPI1, WNT10A, WWTR1, XBP1, XRCC5, YBX3, YLPM1, YME1L1, YPEL5, YWHAB, YWHAH, YWHAQ, YWHAZ, ZBTB10, ZBTB38, ZBTB7A, ZC3H13, ZC3H15, ZC3H8, ZCCHC9, ZDHHC13, ZEB2, ZFAND5, ZFHX3, ZFP36, ZFP36L1, ZFP36L2, ZFYVE16, ZFYVE21, ZMAT3, ZMYND8, ZNF106, ZNF185, ZNF22, ZNF24, ZNF385A, ZNF428, ZNF503, ZNF524, ZNF593, ZNF706, ZNF90, ZNG1E, ZNHIT1, ZNHIT3
